Paper: PMC10070455 (part 3 of 4)
Gene lists read by software from the paper's tables and supplementary files (Rummagene). Names were converted to human gene symbols, whatever the organism studied; row order is not kept.

Column: 41598_2023_32568_MOESM2_ESM.xlsx-Genes-ensgene
Caption: more reads with low mapping quality and pairs mapping to different chromosomes (Supplementary Table **S2**)  Supplementary Table S2
Genes (1570): A3GALT2, A4GALT, AADAC, AADACL2, AANAT, ABCA10, ABCA5, ABCA6, ABCA8, ABCA9, ABCE1, ABHD10, ABHD18, ABRACL, ABTB1, ACAA1, ACAD11, ACAD8, ACAD9, ACE, ACKR2, ACKR4, ACO2, ACOT12, ACOX1, ACR, ACTBL2, ACTL6A, ACTRT3, ACVR2B, ADAD1, ADAMTS12, ADAMTS6, ADAT2, ADCY5, ADGB, ADGRB2, ADGRG6, ADGRV1, ADM2, ADPRH, ADSL, AFG2A, AGGF1, AGTR1, AGXT2, AHI1, AIG1, AIMP1, AK2, AK6, AKAP1, AKAP12, ALCAM, ALDH1L1, ALDH8A1, ALG12, ALG1L2, ALPK1, AMACR, AMOTL2, AMZ2, ANAPC10, ANAPC13, ANK2, ANKDD1B, ANKFN1, ANKRA2, ANKRD31, ANKRD34B, ANKRD50, ANKRD54, ANKRD55, ANKRD60, ANKUB1, ANO3, ANXA2R, ANXA5, AP1AR, AP1B1, AP3B1, APCDD1L, APOBEC3A, APOBEC3B, APOBEC3C, APOBEC3D, APOBEC3F, APOBEC3G, APOBEC3H, APOH, APOL1, APOL2, APOL3, APOL4, APOL5, APOL6, APPBP2, ARB2A, ARFGAP3, ARFGEF3, ARFIP1, ARGFX, ARHGAP10, ARHGAP31, ARHGAP8, ARHGEF26, ARHGEF28, ARHGEF38, ARID1B, ARL14, ARL14EP, ARL15, ARLN, ARMC7, ARMC8, ARPP21, ARRDC3, ARSA, ARSB, ARSG, ARSJ, ARSK, ASCC2, ASTE1, ATF4, ATG10, ATG3, ATP1B3, ATP2C1, ATP6V1A, ATR, ATXN10, AURKA, AXIN2, AZIN2, B3GALNT1, B3GAT1, B4GALT4, BAIAP2L2, BBOX1, BBS12, BBS7, BBX, BCAS1, BCAS3, BCHE, BCLAF1, BDH2, BDNF, BDP1, BFSP2, BHMT, BHMT2, BIK, BLTP1, BMP7, BOC, BPIFC, BPTF, BRD1, BRIP1, BRIX1, BSDC1, BTBD17, BTF3, BTLA, C17orf58, C17orf67, C1QTNF3, C1QTNF6, C1orf94, C22orf23, C22orf42, C3orf22, C3orf52, C3orf80, C4orf33, C4orf51, C5orf22, C5orf34, C6, C7, C9, CA10, CA4, CABP7, CACNA1I, CACNG1, CACNG2, CACNG4, CACNG5, CAMK2D, CAPSL, CARD10, CARD6, CARTPT, CASKIN2, CASP6, CASR, CASS4, CAST, CBLB, CBLN4, CBX6, CBX7, CBY1, CCDC125, CCDC13, CCDC134, CCDC14, CCDC152, CCDC157, CCDC170, CCDC182, CCDC191, CCDC28A, CCDC28B, CCDC34, CCDC47, CCDC54, CCDC80, CCK, CCL28, CCNA2, CCNB1, CCNH, CCNL1, CCNO, CCR4, CCR8, CD180, CD200, CD200R1, CD200R1L, CD300A, CD300C, CD300E, CD300LB, CD300LD, CD300LF, CD47, CD79B, CD80, CD86, CD96, CDC20B, CDC42EP1, CDC42EP4, CDH10, CDH26, CDH4, CDH6, CDH9, CDK3, CDK7, CDPF1, CDR2L, CDV3, CELSR1, CENPE, CENPH, CENPK, CENPM, CEP112, CEP63, CEP70, CEP95, CEP97, CERK, CETN3, CFAP100, CFAP44, CFI, CHADL, CHCHD6, CHCT1, CHD1, CHKB, CHST13, CHST2, CIMAP1B, CIMIP1, CIMIP4, CITED2, CKMT2, CLASP2, CLDN11, CLDN20, CLGN, CLRN1, CLSTN2, CLTC, CMYA5, CNBP, CNKSR3, CNOT10, COG1, COIL, COL16A1, COL25A1, COL6A5, COL6A6, COMMD2, COPB2, COPG1, COX11, COX17, COX7C, CP, CPA3, CPB1, CPNE4, CPSF4L, CPT1B, CRELD2, CRHBP, CRTAP, CSDC2, CSF2RB, CSH1, CSH2, CSHL1, CSMD2, CSNK1E, CSRNP1, CSTA, CSTF1, CTCFL, CTDSPL, CTNNB1, CTSZ, CUEDC1, CWC27, CX3CR1, CXXC4, CYB561, CYB5R3, CYGB, CYP24A1, CYP2D6, CYP2U1, CYP8B1, CYTH4, DAB2, DBR1, DCAF7, DCDC1, DCDC2B, DCLK2, DCLK3, DCPH1, DDX17, DDX4, DDX42, DDX5, DENND6B, DEPDC1B, DEPDC5, DESI1, DGKE, DHFR, DHX29, DHX36, DHX40, DIMT1, DKK2, DLEC1, DLGAP3, DMC1, DMGDH, DNAI2, DNAJB7, DNAJB8, DNAJC13, DNAJC19, DNAJC21, DNAL4, DOK5, DPPA2, DPPA4, DRD3, DRG1, DROSHA, DTX3L, DUSP18, DYNLL2, DZIP3, EAF2, ECT2, ECT2L, EDIL3, EDN3, EDNRA, EEFSEC, EFCAB12, EFCAB3, EFCAB6, EFCC1, EFNA5, EGF, EGFLAM, EIF1B, EIF2A, EIF3D, EIF3I, EIF3L, EIF4ENIF1, EIF5A2, ELF2, ELL2, ELMOD2, ELOVL6, ELOVL7, EMB, ENC1, ENPEP, ENTHD1, ENTPD3, EP300, EPHB1, EPM2A, EPM2AIP1, EPX, ERAP1, ERAP2, ERBIN, ERCC8, ERICH6, ERLN, ERN1, ESM1, ESR1, ESYT3, ETNPPL, EVPL, EWSR1, EXOC7, EXOG, EXOSC9, F2R, F2RL1, F2RL2, FABP2, FABP3, FADS6, FAIM, FAM151B, FAM162A, FAM167B, FAM169A, FAM174A, FAM209A, FAM209B, FAM20A, FAM217B, FAM227A, FAM229A, FAM81B, FAT4, FBF1, FBLN1, FBXL2, FBXO30, FBXO4, FBXO40, FBXO5, FBXO7, FBXW7, FCHO2, FDXR, FGF10, FGF2, FHDC1, FIBIN, FNDC3B, FNDC5, FOXD1, FOXJ1, FOXL2, FOXL2NB, FOXRED2, FREM3, FSHB, FST, FSTL1, FTSJ3, FUCA2, FXR1, GAB1, GAL3ST1, GALK1, GALR2, GALR3, GAP43, GAR1, GAS2L1, GATA2, GATB, GCAT, GCNT4, GCNT7, GCSAM, GDNF, GDPD1, GFM1, GFM2, GGA1, GGA3, GH1, GH2, GHR, GHSR, GIMD1, GIN1, GINM1, GJA4, GJB3, GJB4, GJB5, GJE1, GK5, GLB1, GLB1L2, GLB1L3, GLRX, GMPS, GNA13, GNAS, GNB4, GOLGA4, GOLGB1, GOLIM4, GOLPH3, GORASP1, GP9, GPBP1, GPR142, GPR149, GPR150, GPR156, GPR160, GPR171, GPR87, GPRC5C, GPX8, GRAMD1C, GRAMD4, GRAP2, GRB2, GRIN2C, GRK7, GRM1, GSK3B, GSTCD, GTF2E1, GTF2H2, GTF2H2C, GTF2H5, GTPBP1, GTPBP8, GTSE1, GUCA1C, GYG1, GYPA, GYPB, GYPE, GZMA, GZMK, HACD2, HADH, HAPLN1, HBS1L, HCLS1, HCN1, HCRTR1, HDAC1, HDAC10, HEATR6, HEBP2, HECA, HEG1, HELZ, HEXB, HGD, HHATL, HHIP, HHLA2, HID1, HIGD1A, HIVEP2, HLF, HLTF, HMCES, HMGB4, HMGCR, HMGCS1, HMGXB4, HMOX1, HOMER1, HORMAD2, HPCA, HPS3, HSF5, HSPA4L, HSPB3, HSPBAP1, HTR1A, ICAM2, IFNGR1, IFT122, IFT27, IFT57, IFT80, IGSF10, IGSF11, IGSF9B, IL12A, IL15, IL17REL, IL2, IL20RA, IL21, IL22RA2, IL2RB, IL31RA, IL6ST, IL7R, ILDR1, INPP4B, INPP5J, INTS12, INTS2, INTU, IPCEF1, IPO11, IQCB1, IQCC, IQCJ, IQCJ-SCHIP1, IQGAP2, ISL1, ISX, ISY1, ISY1-RAB43, ITGA1, ITGA2, ITGA9, ITGB4, ITGB5, IYD, JADE1, JAM3, JMJD6, JMY, JOSD1, KALRN, KATNA1, KBTBD12, KCNA4, KCNAB1, KCNH6, KCNJ16, KCNJ2, KCNJ4, KCNMB2, KCNMB3, KCTD17, KCTD2, KDELR3, KGD4, KHDRBS1, KIAA0825, KIAA0930, KIF18A, KIF19, KIF2A, KIF2B, KLF15, KLHDC7B, KLHL40, KPNA1, KPNA2, KPNA4, KPNA6, KRABD1, KY, L3MBTL2, LAPTM5, LARGE1, LARP1B, LARP7, LATS1, LCK, LEF1, LEKR1, LGALS1, LGALS2, LGR4, LHFPL2, LIF, LIFR, LIMD2, LIMK2, LIN7C, LIX1, LLGL2, LMBRD2, LMF2, LNPEP, LPO, LRBA, LRIT3, LRP11, LRRC31, LRRC34, LRRC37A3, LRRC58, LRRC70, LRRFIP2, LRRIQ4, LSAMP, LSM6, LTV1, LXN, LYSMD3, LYZL4, MAB21L2, MAD2L1, MAFF, MAML3, MAP1B, MAP2K6, MAP3K1, MAP3K3, MAP3K5, MAP7, MAPK11, MAPK12, MAPK8IP2, MARCKSL1, MARVELD2, MAST4, MATN1, MB, MBD4, MBLAC2, MBNL1, MC3R, MCAT, MCCC2, MCHR1, MCIDAS, MCM2, MCM5, MCTP1, MCUB, MECOM, MECR, MED12L, MED13, MEF2C, MEI1, METTL14, METTL15, METTL23, METTL2A, MFN1, MFNG, MFSD1, MFSD11, MFSD8, MGARP, MGAT3, MGAT4D, MGAT5B, MGLL, MGST2, MICALL1, MIEF1, MIER3, MIF4GD, MILR1, MIMS2, MIOX, MISO1, MKS1, MLC1, MLF1, MLH1, MMAA, MMD, MME, MOBP, MOCS2, MORC1, MORC2, MOV10L1, MPO, MPPED1, MPPED2, MPST, MRAS, MRC2, MROH2B, MRPL3, MRPL38, MRPL47, MRPL58, MRPS22, MRPS23, MRPS27, MRPS30, MRPS7, MSH3, MSI2, MSL2, MTFP1, MTFR2, MTHFD1L, MTMR12, MTMR3, MTMR4, MTNAP1, MTRF1L, MTX3, MUC13, MUC15, MXRA7, MYB, MYCT1, MYD88, MYH15, MYH9, MYLK, MYNN, MYO15B, MYOZ2, MYRIP, NAA15, NAA50, NAALADL2, NACA2, NADK2, NAGA, NAIP, NAT9, NCAPD3, NCAPH2, NCEH1, NCF4, NDNF, NDST3, NDST4, NDUFA6, NDUFAF2, NDUFB4, NDUFB5, NDUFC1, NDUFS4, NECTIN3, NEFH, NEK11, NELFCD, NEUROG2, NF2, NFAM1, NFKBIZ, NHERF1, NHSL1, NHSL3, NIM1K, NIPBL, NIPSNAP1, NKAIN1, NKTR, NLGN1, NLN, NMBR, NMD3, NME9, NMNAT3, NNT, NOAZFP, NOCT, NOG, NOL11, NOL12, NOX3, NPHP3, NPNT, NPR3, NPTXR, NR1I2, NR2F1, NR3C2, NSA2, NT5C, NTM, NUDT12, NUDT16, NUDT6, NUP155, NUP43, NUP50, NUP85, NXPE3, OCLN, OLIG3, OPCML, OPRM1, OR4D1, OR4D2, OSBP2, OSBPL11, OSM, OSMR, OSTC, OTOL1, OTOP2, OTOP3, OTP, OTUD4, OXCT1, OXSR1, P2RY1, P2RY12, P2RY13, P2RY14, PABPC4L, PACSIN2, PAIP1, PAM, PANX2, PAPSS1, PAQR9, PARP14, PARP15, PARP8, PARP9, PARVB, PARVG, PATZ1, PBOV1, PCCB, PCDH10, PCDH18, PCK1, PCMT1, PCOLCE2, PCSK1, PCTP, PDCD10, PDCD6IP, PDE4D, PDE5A, PDE7B, PDE8B, PDGFB, PDIA5, PDXP, PDZD2, PECAM1, PEF1, PELO, PERP, PES1, PEX3, PEX5L, PEX7, PFDN4, PFN2, PGRMC2, PHACTR2, PHACTR3, PHC2, PHC3, PHF21B, PHF5A, PHLDB2, PICK1, PIK3CA, PIK3CB, PIK3IP1, PIK3R1, PIK3R4, PIM3, PISD, PITPNC1, PITX2, PKDREJ, PLA1A, PLA2G12A, PLA2G3, PLA2G6, PLAGL1, PLCD1, PLCH1, PLCXD2, PLCXD3, PLD1, PLEKHG1, PLK4, PLOD2, PLPP1, PLS1, PLSCR1, PLSCR2, PLSCR4, PLSCR5, PLXNA1, PLXNB2, PLXND1, PMEPA1, PMM1, PNPLA3, PNPLA5, POC5, PODXL2, POGLUT1, POLDIP3, POLG2, POLK, POLQ, POLR2F, POLR3G, POLR3H, POMGNT2, POPDC2, POU4F2, POU5F2, PPA2, PPARA, PPIL4, PPIP5K2, PPM1D, PPM1E, PPM1L, PPP1R14C, PPP1R3D, PPP2R3A, PPP6R2, PPWD1, PRCD, PRDM5, PRDM9, PRELID3B, PRKAA1, PRKAR1A, PRKCA, PRKCI, PRLR, PRMT9, PRPSAP1, PRR11, PRR14L, PRR23A, PRR23B, PRR23C, PRR23E, PRR29, PRR5, PRR5-ARHGAP8, PRSS12, PRSS48, PSMC5, PSMD12, PTCD2, PTGER4, PTP4A2, PTPRU, PTRH2, PTX3, PUM1, PVALB, PXYLP1, QRFPR, QRICH2, QTRT2, RAB22A, RAB32, RAB33B, RAB37, RAB43, RAB6B, RAB7A, RABL2B, RABL3, RAC2, RAD1, RAD17, RAD51C, RAE1, RAET1E, RAET1G, RAET1L, RAI14, RANBP3L, RANGAP1, RAP2B, RARRES1, RASA1, RASA2, RASD2, RASGRF2, RASL10A, RBBP4, RBFOX2, RBM38, RBP1, RBP2, RBX1, RECQL5, REPS1, RETNLB, RFESD, RFPL1, RFPL2, RFPL3, RGMB, RGS17, RGS7BP, RGS9, RHBDF2, RHO, RHOBTB3, RIBC2, RICTOR, RIMOC1, RIOK2, RMND1, RMP64, RNF13, RNF150, RNF157, RNF180, RNF185, RNF19B, RNF215, RNF43, RNF7, RNFT1, ROPN1, ROPN1B, RPL14, RPL22L1, RPL24, RPL3, RPL34, RPL37, RPL38, RPN1, RPS19BP1, RPS23, RPS3A, RPS6KB1, RPSA, RRH, RRP7A, RSRC1, RTCB, RUVBL1, RXFP3, RYK, S100PBP, S100Z, SACK1F, SAMD5, SAMD7, SAMM50, SAP30BP, SASH1, SBF1, SCAF8, SCAMP1, SCHIP1, SCLT1, SCN10A, SCN11A, SCN4A, SCN5A, SCOC, SCPEP1, SCUBE1, SDC3, SDK2, SEC14L1, SEC14L2, SEC14L3, SEC14L4, SEC14L6, SEC22A, SEC22C, SEC24B, SEC24D, SEC61A1, SEC62, SEMA5B, SERAC1, SERF1A, SERF1B, SERHL2, SERINC2, SERINC5, SERP1, SERPINI1, SERPINI2, SETD7, SETD9, SF3A1, SF3B5, SFI1, SGMS2, SGSM3, SGTB, SH3BP1, SH3D19, SHANK3, SHISA8, SHOX2, SHPRH, SI, SIAH2, SIDT1, SIRAL2, SKA2, SKIC3, SKIL, SKP2, SLC10A7, SLC12A8, SLC15A2, SLC16A5, SLC16A6, SLC16A8, SLC1A3, SLC22A13, SLC22A14, SLC25A17, SLC25A19, SLC25A31, SLC25A36, SLC25A38, SLC2A2, SLC30A5, SLC33A1, SLC35A5, SLC35D3, SLC35E4, SLC38A12, SLC38A9, SLC39A11, SLC41A3, SLC45A2, SLC5A1, SLC5A12, SLC5A4, SLC7A11, SLC7A14, SLC9A9, SLC9B2, SLC9C1, SLCO2A1, SLCO4C1, SLCO6A1, SLF1, SLITRK3, SMAD1, SMARCA5, SMARCD2, SMC1B, SMC4, SMDT1, SMG8, SMIM12, SMIM15, SMIM45, SMIM5, SMN1, SMN2, SMTN, SMURF2, SNRNP40, SNU13, SNX18, SNX4, SNX9, SOX10, SOX2, SOX9, SPATA16, SPATA19, SPATA9, SPEF2, SPHK1, SPICE1, SPO11, SPOCD1, SPRY1, SPSB4, SPTSSB, SPZ1, SREBF2, SREK1, SREK1IP1, SRP68, SRPRB, SRSF1, SRSF2, SRSF4, SS18L2, SSBP2, SSR3, SSTR2, SSTR3, ST13, ST6GALNAC1, ST6GALNAC2, ST8SIA4, STAC, STRADA, STX11, STX16, STXBP4, STXBP5, STXBP5L, SUB1, SUCNR1, SULT4A1, SUMO2, SUMO4, SUN2, SUPT4H1, SUSD5, SV2C, SYCE3, SYCP2, SYN3, SYNC, SYNE1, SYNGR1, SYNJ2, SYNPO2, TAB1, TAB2, TACO1, TACR3, TAF9, TAGLN3, TANC2, TBC1D10A, TBC1D22A, TBC1D9, TBCA, TBCK, TBL1XR1, TBX2, TBX4, TCF20, TCN2, TEF, TEN1, TET2, TEX14, TEX2, TF, TFAP2C, TFB1M, TFDP2, THBS4, THOC5, THYN1, TIAM2, TIFA, TIGD4, TIGIT, TIMMDC1, TIMP3, TINAGL1, TIPARP, TLK2, TM4SF1, TM4SF18, TM4SF4, TMCC1, TMEM100, TMEM108, TMEM154, TMEM161B, TMEM167A, TMEM171, TMEM174, TMEM184B, TMEM184C, TMEM212, TMEM234, TMEM242, TMEM267, TMEM35B, TMEM39A, TMEM39B, TMEM54, TMEM94, TMPPE, TMPRSS6, TMPRSS7, TNFAIP3, TNFRSF13C, TNFSF10, TNIK, TNIP3, TNPO1, TNRC6B, TOB2, TOM1, TOM1L1, TOMM22, TOPBP1, TPRA1, TRABD, TRAK1, TRAM1L1, TRANK1, TRAPPC13, TRAT1, TRH, TRIM2, TRIM23, TRIM25, TRIM37, TRIM42, TRIM47, TRIM59, TRIM62, TRIM65, TRIM71, TRIOBP, TRMU, TRPC1, TRPC3, TSC22D2, TSEN54, TSHZ2, TSLIG1, TSPO, TSPOAP1, TSSK3, TST, TTC14, TTC21A, TTC23L, TTC29, TTC33, TTC38, TTLL1, TTLL12, TTLL8, TTYH2, TUBB1, TUBD1, TUBGCP6, TUG1, TULP4, TXLNA, TXLNB, TXN2, TXNRD3, TYMP, U2SURP, UBA5, UBALD2, UBE2O, UBP1, UCP1, UGT3A1, UGT3A2, UGT8, ULBP1, ULBP2, ULBP3, ULK4, UMPS, UNC13D, UNK, UPK1B, UPK3A, UQCR10, UROC1, USF3, USH1G, USP13, USP32, USP38, USP53, UST, UTP15, UTRN, VAPB, VCAN, VCF1, VEPH1, VEZF1, VILL, VIP, VIPR1, VMP1, VPS26B, VTA1, WBP2, WBP2NL, WDR41, WDR48, WDR49, WDR5B, WDR70, WIPI1, WNT7B, WWTR1, XIRP1, XPNPEP3, XRCC4, XRCC6, XRN1, XYLB, YPEL2, YWHAH, ZACN, ZBBX, ZBED2, ZBED3, ZBED4, ZBP1, ZBTB2, ZBTB20, ZBTB35, ZBTB38, ZBTB47, ZBTB8A, ZBTB8B, ZC2HC1B, ZC3H12D, ZC3H7B, ZCCHC17, ZCCHC9, ZDHHC14, ZDHHC23, ZFR, ZFYVE16, ZGRF1, ZIC1, ZIC4, ZMAT3, ZMAT5, ZMYM1, ZMYM6, ZNF148, ZNF217, ZNF362, ZNF366, ZNF619, ZNF620, ZNF621, ZNF639, ZNF662, ZNF80, ZNF827, ZNF831, ZPLD1, ZSCAN20, ZSWIM6, ZXDC

Column: 41598_2023_32568_MOESM2_ESM.xlsx-Genes-symbol
Caption: more reads with low mapping quality and pairs mapping to different chromosomes (Supplementary Table **S2**)  Supplementary Table S2
Genes (1574): A3GALT2, A4GALT, AADAC, AADACL2, AANAT, ABCA10, ABCA5, ABCA6, ABCA8, ABCA9, ABCE1, ABHD10, ABHD18, ABRACL, ABTB1, ACAA1, ACAD11, ACAD8, ACAD9, ACE, ACKR2, ACKR4, ACO2, ACOT12, ACOX1, ACR, ACTBL2, ACTL6A, ACTRT3, ACVR2B, ADAD1, ADAMTS12, ADAMTS6, ADAT2, ADCY5, ADGB, ADGRB2, ADGRG6, ADGRV1, ADM2, ADPRH, ADSL, AFG2A, AGGF1, AGTR1, AGXT2, AHI1, AIG1, AIMP1, AK2, AK6, AKAP1, AKAP12, ALCAM, ALDH1L1, ALDH8A1, ALG12, ALG1L2, ALPK1, AMACR, AMOTL2, AMZ2, ANAPC10, ANAPC13, ANK2, ANKDD1B, ANKFN1, ANKRA2, ANKRD31, ANKRD34B, ANKRD50, ANKRD54, ANKRD55, ANKRD60, ANKUB1, ANO3, ANXA2R, ANXA5, AP1AR, AP1B1, AP3B1, APCDD1L, APOBEC3A, APOBEC3B, APOBEC3C, APOBEC3D, APOBEC3F, APOBEC3G, APOBEC3H, APOH, APOL1, APOL2, APOL3, APOL4, APOL5, APOL6, APPBP2, ARB2A, ARFGAP3, ARFGEF3, ARFIP1, ARGFX, ARHGAP10, ARHGAP31, ARHGAP8, ARHGEF26, ARHGEF28, ARHGEF38, ARID1B, ARL14, ARL14EP, ARL15, ARLN, ARMC7, ARMC8, ARPP21, ARRDC3, ARSA, ARSB, ARSG, ARSJ, ARSK, ASCC2, ASTE1, ATF4, ATG10, ATG3, ATP1B3, ATP2C1, ATP6V1A, ATR, ATXN10, AURKA, AXIN2, AZIN2, B3GALNT1, B3GAT1, B4GALT4, BAIAP2L2, BBOX1, BBS12, BBS7, BBX, BCAS1, BCAS3, BCHE, BCLAF1, BDH2, BDNF, BDP1, BFSP2, BHMT, BHMT2, BIK, BLTP1, BMP7, BOC, BPIFC, BPTF, BRD1, BRIP1, BRIX1, BSDC1, BTBD17, BTF3, BTLA, C17orf58, C17orf67, C1QTNF3, C1QTNF6, C1orf94, C22orf23, C22orf42, C3orf22, C3orf52, C3orf80, C4orf33, C4orf51, C5orf22, C5orf34, C6, C7, C9, CA10, CA4, CABP7, CACNA1I, CACNG1, CACNG2, CACNG4, CACNG5, CAMK2D, CAPSL, CARD10, CARD6, CARTPT, CASKIN2, CASP6, CASR, CASS4, CAST, CBLB, CBLN4, CBX6, CBX7, CBY1, CCDC125, CCDC13, CCDC134, CCDC14, CCDC152, CCDC157, CCDC170, CCDC182, CCDC191, CCDC28A, CCDC28B, CCDC34, CCDC39, CCDC47, CCDC54, CCDC80, CCK, CCL28, CCNA2, CCNB1, CCNH, CCNL1, CCNO, CCR4, CCR8, CD180, CD200, CD200R1, CD200R1L, CD300A, CD300C, CD300E, CD300LB, CD300LD, CD300LF, CD47, CD79B, CD80, CD86, CD96, CDC20B, CDC42EP1, CDC42EP4, CDH10, CDH26, CDH4, CDH6, CDH9, CDK3, CDK7, CDPF1, CDR2L, CDV3, CELSR1, CENPE, CENPH, CENPK, CENPM, CEP112, CEP63, CEP70, CEP95, CEP97, CERK, CETN3, CFAP100, CFAP44, CFI, CHADL, CHCHD6, CHCT1, CHD1, CHKB, CHST13, CHST2, CIMAP1B, CIMIP1, CIMIP4, CITED2, CKMT2, CLASP2, CLDN11, CLDN20, CLGN, CLRN1, CLSTN2, CLTC, CMYA5, CNBP, CNKSR3, CNOT10, COG1, COIL, COL16A1, COL25A1, COL6A5, COL6A6, COMMD2, COPB2, COPG1, COX11, COX17, COX7C, CP, CPA3, CPB1, CPNE4, CPSF4L, CPT1B, CRELD2, CRHBP, CRTAP, CSDC2, CSF2RB, CSH1, CSH2, CSHL1, CSMD2, CSNK1E, CSRNP1, CSTA, CSTF1, CTCFL, CTDSPL, CTNNB1, CTSZ, CUEDC1, CWC27, CX3CR1, CXXC4, CYB561, CYB5R3, CYGB, CYP24A1, CYP2D6, CYP2U1, CYP8B1, CYTH4, DAB2, DBR1, DCAF7, DCDC1, DCDC2B, DCLK2, DCLK3, DCPH1, DDX17, DDX4, DDX42, DDX5, DENND6B, DEPDC1B, DEPDC5, DESI1, DGKE, DHFR, DHX29, DHX36, DHX40, DIMT1, DKK2, DLEC1, DLGAP3, DMC1, DMGDH, DNAI2, DNAJB7, DNAJB8, DNAJC13, DNAJC19, DNAJC21, DNAL4, DOK5, DPPA2, DPPA4, DRD3, DRG1, DROSHA, DTX3L, DUSP18, DYNLL2, DZIP3, EAF2, ECT2, ECT2L, EDIL3, EDN3, EDNRA, EEFSEC, EFCAB12, EFCAB3, EFCAB6, EFCC1, EFNA5, EGF, EGFLAM, EIF1B, EIF2A, EIF3D, EIF3I, EIF3L, EIF4ENIF1, EIF5A2, ELF2, ELFN2, ELL2, ELMOD2, ELOVL6, ELOVL7, EMB, ENC1, ENPEP, ENTHD1, ENTPD3, EP300, EPHB1, EPM2A, EPM2AIP1, EPX, ERAP1, ERAP2, ERBIN, ERCC8, ERICH6, ERLN, ERN1, ESM1, ESR1, ESYT3, ETNPPL, EVPL, EWSR1, EXOC7, EXOG, EXOSC9, F2R, F2RL1, F2RL2, FABP2, FABP3, FADS6, FAIM, FAM151B, FAM162A, FAM167B, FAM169A, FAM174A, FAM209A, FAM209B, FAM20A, FAM217B, FAM227A, FAM229A, FAM81B, FAT4, FBF1, FBLN1, FBXL2, FBXO30, FBXO4, FBXO40, FBXO5, FBXO7, FBXW7, FCHO2, FDXR, FGF10, FGF2, FHDC1, FIBIN, FNDC3B, FNDC5, FOXD1, FOXJ1, FOXL2, FOXL2NB, FOXRED2, FREM3, FSHB, FST, FSTL1, FTSJ3, FUCA2, FXR1, GAB1, GAL3ST1, GALK1, GALR2, GALR3, GAP43, GAR1, GAS2L1, GATA2, GATB, GCAT, GCNT4, GCNT7, GCSAM, GDNF, GDPD1, GFM1, GFM2, GGA1, GGA3, GH1, GH2, GHR, GHSR, GIMD1, GIN1, GINM1, GJA4, GJB3, GJB4, GJB5, GJE1, GK5, GLB1, GLB1L2, GLB1L3, GLRX, GMPS, GNA13, GNAS, GNB4, GOLGA4, GOLGB1, GOLIM4, GOLPH3, GORASP1, GP9, GPBP1, GPR142, GPR149, GPR150, GPR156, GPR160, GPR171, GPR87, GPRC5C, GPX8, GRAMD1C, GRAMD4, GRAP2, GRB2, GRIN2C, GRK7, GRM1, GSK3B, GSTCD, GTF2E1, GTF2H2, GTF2H2C, GTF2H5, GTPBP1, GTPBP8, GTSE1, GUCA1C, GYG1, GYPA, GYPB, GYPE, GZMA, GZMK, HACD2, HADH, HAPLN1, HBS1L, HCLS1, HCN1, HCRTR1, HDAC1, HDAC10, HEATR6, HEBP2, HECA, HEG1, HELZ, HEXB, HGD, HHATL, HHIP, HHLA2, HID1, HIGD1A, HIVEP2, HLF, HLTF, HMCES, HMGB4, HMGCR, HMGCS1, HMGXB4, HMOX1, HOMER1, HORMAD2, HPCA, HPS3, HSF5, HSPA4L, HSPB3, HSPBAP1, HTR1A, ICAM2, IFNGR1, IFT122, IFT27, IFT57, IFT80, IGSF10, IGSF11, IGSF9B, IL12A, IL15, IL17REL, IL2, IL20RA, IL21, IL22RA2, IL2RB, IL31RA, IL6ST, IL7R, ILDR1, INPP4B, INPP5J, INTS12, INTS2, INTU, IPCEF1, IPO11, IQCB1, IQCC, IQCJ, IQCJ-SCHIP1, IQGAP2, ISL1, ISX, ISY1, ISY1-RAB43, ITGA1, ITGA2, ITGA9, ITGB4, ITGB5, IYD, JADE1, JAM3, JMJD6, JMY, JOSD1, KALRN, KATNA1, KBTBD12, KCNA4, KCNAB1, KCNH6, KCNJ16, KCNJ2, KCNJ4, KCNMB2, KCNMB3, KCTD17, KCTD2, KDELR3, KGD4, KHDRBS1, KIAA0825, KIAA0930, KIF18A, KIF19, KIF2A, KIF2B, KLF15, KLHDC7B, KLHL40, KPNA1, KPNA2, KPNA4, KPNA6, KRABD1, KY, L3MBTL2, LAPTM5, LARGE1, LARP1B, LARP7, LATS1, LCK, LEF1, LEKR1, LGALS1, LGALS2, LGR4, LHFPL2, LIF, LIFR, LIMD2, LIMK2, LIN7C, LIX1, LLGL2, LMBRD2, LMF2, LNPEP, LPO, LRBA, LRIT3, LRP11, LRRC31, LRRC34, LRRC37A3, LRRC58, LRRC70, LRRFIP2, LRRIQ4, LSAMP, LSM6, LTV1, LXN, LYSMD3, LYZL4, MAB21L2, MAD2L1, MAFF, MAML3, MAP1B, MAP2K6, MAP3K1, MAP3K3, MAP3K5, MAP7, MAPK11, MAPK12, MAPK8IP2, MARCKSL1, MARVELD2, MAST4, MATN1, MB, MBD4, MBLAC2, MBNL1, MC3R, MCAT, MCCC2, MCHR1, MCIDAS, MCM2, MCM5, MCTP1, MCUB, MECOM, MECR, MED12L, MED13, MEF2C, MEI1, METTL14, METTL15, METTL23, METTL2A, MFN1, MFNG, MFSD1, MFSD11, MFSD8, MGARP, MGAT3, MGAT4D, MGAT5B, MGLL, MGST2, MICALL1, MIEF1, MIER3, MIF4GD, MILR1, MIMS2, MIOX, MISO1, MKS1, MLC1, MLF1, MLH1, MMAA, MMD, MME, MOBP, MOCS2, MORC1, MORC2, MOV10L1, MPO, MPPED1, MPPED2, MPST, MRAS, MRC2, MROH2B, MRPL3, MRPL38, MRPL47, MRPL58, MRPS22, MRPS23, MRPS27, MRPS30, MRPS7, MSH3, MSI2, MSL2, MTFP1, MTFR2, MTHFD1L, MTMR12, MTMR3, MTMR4, MTNAP1, MTRF1L, MTX3, MUC13, MUC15, MXRA7, MYB, MYCT1, MYD88, MYH15, MYH9, MYLK, MYNN, MYO15B, MYOZ2, MYRIP, NAA15, NAA50, NAALADL2, NACA2, NADK2, NAGA, NAIP, NAT9, NCAPD3, NCAPH2, NCEH1, NCF4, NDNF, NDST3, NDST4, NDUFA6, NDUFAF2, NDUFB4, NDUFB5, NDUFC1, NDUFS4, NECTIN3, NEFH, NEK11, NELFCD, NEUROG2, NF2, NFAM1, NFKBIZ, NHERF1, NHSL1, NHSL3, NIM1K, NIPBL, NIPSNAP1, NKAIN1, NKTR, NLGN1, NLN, NMBR, NMD3, NME9, NMNAT3, NNT, NOAZFP, NOCT, NOG, NOL11, NOL12, NOX3, NPEPL1, NPHP3, NPNT, NPR3, NPTXR, NR1I2, NR2F1, NR3C2, NSA2, NT5C, NTM, NUDT12, NUDT16, NUDT6, NUP155, NUP43, NUP50, NUP85, NXPE3, OCLN, OLIG3, OPCML, OPRM1, OR4D1, OR4D2, OSBP2, OSBPL11, OSM, OSMR, OSTC, OTOL1, OTOP2, OTOP3, OTP, OTUD4, OXCT1, OXSR1, P2RY1, P2RY12, P2RY13, P2RY14, PABPC4L, PACSIN2, PAIP1, PAM, PANX2, PAPSS1, PAQR9, PARP14, PARP15, PARP8, PARP9, PARVB, PARVG, PATZ1, PBOV1, PCCB, PCDH10, PCDH18, PCK1, PCMT1, PCOLCE2, PCSK1, PCTP, PDCD10, PDCD6IP, PDE4D, PDE5A, PDE7B, PDE8B, PDGFB, PDIA5, PDXP, PDZD2, PECAM1, PEF1, PELO, PERP, PES1, PEX3, PEX5L, PEX7, PFDN4, PFN2, PGRMC2, PHACTR2, PHACTR3, PHC2, PHC3, PHF21B, PHF5A, PHLDB2, PICK1, PIK3CA, PIK3CB, PIK3IP1, PIK3R1, PIK3R4, PIM3, PISD, PITPNC1, PITX2, PKDREJ, PLA1A, PLA2G12A, PLA2G3, PLA2G6, PLAGL1, PLCD1, PLCH1, PLCXD2, PLCXD3, PLD1, PLEKHG1, PLK4, PLOD2, PLPP1, PLS1, PLSCR1, PLSCR2, PLSCR4, PLSCR5, PLXNA1, PLXNB2, PLXND1, PMEPA1, PMM1, PNPLA3, PNPLA5, POC5, PODXL2, POGLUT1, POLDIP3, POLG2, POLK, POLQ, POLR2F, POLR3G, POLR3H, POMGNT2, POPDC2, POU4F2, POU5F2, PPA2, PPARA, PPIL4, PPIP5K2, PPM1D, PPM1E, PPM1L, PPP1R14C, PPP1R3D, PPP2R3A, PPP6R2, PPWD1, PRCD, PRDM5, PRDM9, PRELID3B, PRKAA1, PRKAR1A, PRKCA, PRKCI, PRLR, PRMT9, PRPSAP1, PRR11, PRR14L, PRR23A, PRR23B, PRR23C, PRR23E, PRR29, PRR5, PRR5-ARHGAP8, PRSS12, PRSS48, PSMC5, PSMD12, PTCD2, PTGER4, PTP4A2, PTPRU, PTRH2, PTX3, PUM1, PVALB, PXYLP1, QRFPR, QRICH2, QTRT2, RAB22A, RAB32, RAB33B, RAB37, RAB43, RAB6B, RAB7A, RABL2B, RABL3, RAC2, RAD1, RAD17, RAD51C, RAE1, RAET1E, RAET1G, RAET1L, RAI14, RANBP3L, RANGAP1, RAP2B, RARRES1, RASA1, RASA2, RASD2, RASGRF2, RASL10A, RBBP4, RBFOX2, RBM38, RBP1, RBP2, RBX1, RECQL5, REPS1, RETNLB, RFESD, RFPL1, RFPL2, RFPL3, RGMB, RGS17, RGS7BP, RGS9, RHBDF2, RHO, RHOBTB3, RIBC2, RICTOR, RIMOC1, RIOK2, RMND1, RMP64, RNF13, RNF150, RNF157, RNF180, RNF185, RNF19B, RNF215, RNF43, RNF7, RNFT1, ROPN1, ROPN1B, RPL14, RPL22L1, RPL24, RPL3, RPL34, RPL37, RPL38, RPN1, RPS19BP1, RPS23, RPS3A, RPS6KB1, RPSA, RRH, RRP7A, RSRC1, RTCB, RUVBL1, RXFP3, RYK, S100PBP, S100Z, SACK1F, SAMD5, SAMD7, SAMM50, SAP30BP, SASH1, SBF1, SCAF8, SCAMP1, SCHIP1, SCLT1, SCN10A, SCN11A, SCN4A, SCN5A, SCO2, SCOC, SCPEP1, SCUBE1, SDC3, SDK2, SEC14L1, SEC14L2, SEC14L3, SEC14L4, SEC14L6, SEC22A, SEC22C, SEC24B, SEC24D, SEC61A1, SEC62, SEMA5B, SERAC1, SERF1A, SERF1B, SERHL2, SERINC2, SERINC5, SERP1, SERPINI1, SERPINI2, SETD7, SETD9, SF3A1, SF3B5, SFI1, SGMS2, SGSM3, SGTB, SH3BP1, SH3D19, SHANK3, SHISA8, SHOX2, SHPRH, SI, SIAH2, SIDT1, SIRAL2, SKA2, SKIC3, SKIL, SKP2, SLC10A7, SLC12A8, SLC15A2, SLC16A5, SLC16A6, SLC16A8, SLC1A3, SLC22A13, SLC22A14, SLC25A17, SLC25A19, SLC25A31, SLC25A36, SLC25A38, SLC2A2, SLC30A5, SLC33A1, SLC35A5, SLC35D3, SLC35E4, SLC38A12, SLC38A9, SLC39A11, SLC41A3, SLC45A2, SLC5A1, SLC5A12, SLC5A4, SLC7A11, SLC7A14, SLC9A9, SLC9B2, SLC9C1, SLCO2A1, SLCO4C1, SLCO6A1, SLF1, SLITRK3, SMAD1, SMARCA5, SMARCD2, SMC1B, SMC4, SMDT1, SMG8, SMIM12, SMIM15, SMIM45, SMIM5, SMN1, SMN2, SMTN, SMURF2, SNRNP40, SNU13, SNX18, SNX4, SNX9, SOX10, SOX2, SOX9, SPATA16, SPATA19, SPATA9, SPEF2, SPHK1, SPICE1, SPO11, SPOCD1, SPRY1, SPSB4, SPTSSB, SPZ1, SREBF2, SREK1, SREK1IP1, SRP68, SRPRB, SRSF1, SRSF2, SRSF4, SS18L2, SSBP2, SSR3, SSTR2, SSTR3, ST13, ST6GALNAC1, ST6GALNAC2, ST8SIA4, STAC, STRADA, STX11, STX16, STXBP4, STXBP5, STXBP5L, SUB1, SUCNR1, SULT4A1, SUMO2, SUMO4, SUN2, SUPT4H1, SUSD5, SV2C, SYCE3, SYCP2, SYN3, SYNC, SYNE1, SYNGR1, SYNJ2, SYNPO2, TAB1, TAB2, TACO1, TACR3, TAF9, TAGLN3, TANC2, TBC1D10A, TBC1D22A, TBC1D9, TBCA, TBCK, TBL1XR1, TBX2, TBX4, TCF20, TCN2, TEF, TEN1, TET2, TEX14, TEX2, TF, TFAP2C, TFB1M, TFDP2, THBS4, THOC5, THYN1, TIAM2, TIFA, TIGD4, TIGIT, TIMMDC1, TIMP3, TINAGL1, TIPARP, TLK2, TM4SF1, TM4SF18, TM4SF4, TMCC1, TMEM100, TMEM108, TMEM154, TMEM161B, TMEM167A, TMEM171, TMEM174, TMEM184B, TMEM184C, TMEM212, TMEM234, TMEM242, TMEM267, TMEM35B, TMEM39A, TMEM39B, TMEM54, TMEM94, TMPPE, TMPRSS6, TMPRSS7, TNFAIP3, TNFRSF13C, TNFSF10, TNIK, TNIP3, TNPO1, TNRC6B, TOB2, TOM1, TOM1L1, TOMM22, TOPBP1, TPRA1, TRABD, TRAK1, TRAM1L1, TRANK1, TRAPPC13, TRAT1, TRH, TRIM2, TRIM23, TRIM25, TRIM37, TRIM42, TRIM47, TRIM59, TRIM62, TRIM65, TRIM71, TRIOBP, TRMU, TRPC1, TRPC3, TSC22D2, TSEN54, TSHZ2, TSLIG1, TSPO, TSPOAP1, TSSK3, TST, TTC14, TTC21A, TTC23L, TTC29, TTC33, TTC38, TTLL1, TTLL12, TTLL8, TTYH2, TUBB1, TUBD1, TUBGCP6, TUG1, TULP4, TXLNA, TXLNB, TXN2, TXNRD3, TYMP, U2SURP, UBA5, UBALD2, UBE2O, UBP1, UCP1, UGT3A1, UGT3A2, UGT8, ULBP1, ULBP2, ULBP3, ULK4, UMPS, UNC13D, UNK, UPK1B, UPK3A, UQCR10, UROC1, USF3, USH1G, USP13, USP32, USP38, USP53, UST, UTP15, UTRN, VAPB, VCAN, VCF1, VEPH1, VEZF1, VILL, VIP, VIPR1, VMP1, VPS26B, VTA1, WBP2, WBP2NL, WDR41, WDR48, WDR49, WDR5B, WDR70, WIPI1, WNT7B, WWTR1, XIRP1, XPNPEP3, XRCC4, XRCC6, XRN1, XYLB, YPEL2, YWHAH, ZACN, ZBBX, ZBED2, ZBED3, ZBED4, ZBP1, ZBTB2, ZBTB20, ZBTB35, ZBTB38, ZBTB47, ZBTB8A, ZBTB8B, ZC2HC1B, ZC3H12D, ZC3H7B, ZCCHC17, ZCCHC9, ZDHHC14, ZDHHC23, ZFR, ZFYVE16, ZGRF1, ZIC1, ZIC4, ZMAT3, ZMAT5, ZMYM1, ZMYM6, ZNF148, ZNF217, ZNF362, ZNF366, ZNF619, ZNF620, ZNF621, ZNF639, ZNF662, ZNF80, ZNF827, ZNF831, ZPLD1, ZSCAN20, ZSWIM6, ZXDC

Column: 41598_2023_32568_MOESM4_ESM.xlsx-MEME_CRunique_Shuffled-motif_alt_id
Caption: in that a condition-specific loop may have both common and condition-specific anchors (Supplementary Table **S4**)  Supplementary Table S4
Genes (196): ARNT2, ASCL1, ATF2, ATF4, BACH1, BACH2, BATF, BATF3, BHLHE40, BHLHE41, CEBPA, CEBPB, CEBPE, CEBPG, CLOCK, CREB1, CREB3, CREB3L1, CREB3L4, CREM, CTCF, E2F6, EGR1, EGR2, EGR4, EHF, ELF1, ELF2, ELF3, ELF4, ELF5, ELK3, ELK4, ERF, ERG, ETS1, ETS2, ETV1, ETV2, ETV3, ETV4, ETV5, ETV6, FEV, FIGLA, FLI1, FOS, FOSL1, FOSL2, FOXA1, FOXA2, FOXA3, FOXB1, FOXC1, FOXC2, FOXD1, FOXD2, FOXE1, FOXF2, FOXG1, FOXI1, FOXK1, FOXK2, FOXL1, FOXN3, FOXO3, FOXO4, FOXO6, FOXP1, FOXP2, FOXP3, GABPA, GRHL1, GRHL2, HES1, HES2, HES6, HEY1, HEY2, HIC2, HIF1A, HOXB13, HOXC13, IKZF1, IRF1, JDP2, JUN, JUNB, JUND, KLF10, KLF11, KLF14, KLF15, KLF16, KLF17, KLF2, KLF3, KLF4, KLF5, KLF6, KLF9, MAFK, MAX, MEF2A, MEF2C, MGA, MITF, MLX, MLXIPL, MNT, MXI1, MYC, MYCN, MYOD1, NFAT5, NFATC1, NFATC2, NFATC3, NFE2, NFE2L1, NFIB, NFIC, NFIL3, NFIX, OTX1, OTX2, PAX5, PBX3, PITX1, PITX2, PITX3, PKNOX1, POU2F3, PRDM1, PRDM4, RBPJ, REL, RELA, RREB1, RUNX1, SNAI1, SNAI2, SNAI3, SOHLH2, SP1, SP2, SP3, SP4, SP8, SP9, SPI1, SPIB, SPIC, STAT1, STAT3, TBP, TBX1, TBX15, TBX18, TBX3, TBX4, TBX5, TBX6, TCF3, TCF4, TCFL5, TEAD1, TEAD2, TEAD3, TEAD4, TFAP2A, TFAP2B, TFAP2C, TFAP2E, TFE3, TFEB, TFEC, THAP1, TP53, TP63, TP73, USF1, USF2, XBP1, YY2, ZBTB14, ZBTB7A, ZEB1, ZKSCAN5, ZNF135, ZNF148, ZNF24, ZNF263, ZNF384, ZNF460, ZNF75D

Column: 41598_2023_32568_MOESM4_ESM.xlsx-MEME_PRunique_Shuffled-motif_alt_id
Caption: in that a condition-specific loop may have both common and condition-specific anchors (Supplementary Table **S4**)  Supplementary Table S4
Genes (126): ASCL1, BACH1, BACH2, BATF, BATF3, CDX2, CEBPB, CEBPE, CEBPG, CREB1, E2F6, EGR1, EHF, ELF1, ELF3, ELF5, ELK4, ETV1, ETV4, ETV5, ETV6, FIGLA, FOS, FOSL1, FOSL2, FOXA1, FOXA2, FOXA3, FOXB1, FOXC1, FOXC2, FOXD1, FOXD2, FOXE1, FOXF2, FOXG1, FOXI1, FOXK1, FOXK2, FOXL1, FOXO3, FOXO4, FOXO6, FOXP1, FOXP2, FOXP3, GABPA, HES1, HES2, HES6, HEY1, HEY2, HOXB13, IKZF1, IRF1, JDP2, JUN, JUNB, JUND, KLF10, KLF11, KLF15, KLF2, KLF3, KLF4, KLF5, KLF6, KLF9, MAFG, MAFK, MEF2A, MEF2B, MEF2D, MNT, MYC, MYCN, MYOD1, NFATC2, NFE2, NFE2L1, OTX1, OTX2, PBX2, PITX1, PITX2, PRDM1, PRDM4, RBPJ, RHOXF1, SNAI1, SNAI2, SNAI3, SP1, SP3, SP4, SP8, SP9, SPI1, SPIB, SPIC, STAT1, TBX15, TBX18, TBX3, TBX4, TBX5, TBX6, TCF3, TCF4, TCFL5, TEAD2, TFAP2A, TFAP2C, TP53, TP63, TP73, ZBTB14, ZBTB6, ZBTB7A, ZEB1, ZKSCAN5, ZNF135, ZNF24, ZNF263, ZNF384, ZNF460
